Paper: PMC8570857
Gene lists read by software from the paper's tables and supplementary files (Rummagene). Names were converted to human gene symbols, whatever the organism studied; row order is not kept.

Column: ECAM2021-2916398.pdf-6-mRNA
Genes (14): CBX7, CRY2, DUSP1, EGR2, EIF4EBP1, EZH1, HMGA1, JUN, KAT2B, KDR, PER2, RRAGD, TEF, WASF3
